Paper: PMC1964767
Gene lists read by software from the paper's tables and supplementary files (Rummagene). Names were converted to human gene symbols, whatever the organism studied; row order is not kept.

Column: 1471-2105-8-295-S4.doc-0-Gene
Caption: list of 15 genes containing 19 newly predicted functional uORFs is presented (additional file **4**)  Additional file 4uORFs predicted to be functional by Zhang and Dietrich [17]. Numbering of uORFs 5' to 3'  Click here for file
Genes (8): ARV1, KHDRBS3, POLR3K, SLC38A11, TPK1, APC2, ANK1, IL2RG
